Gene lists read by software from the paper's tables and supplementary files (Rummagene). Names were converted to human gene symbols, whatever the organism studied; row order is not kept.

Genes (10): DNMT1, DNMT3A, DNMT3B, NOP2, NSUN2, NSUN4, NSUN5, NSUN7, TET2, TRDMT1
Column: DataSheet_1.docx-0-Gene
Caption: gene in the network, and genes with their corresponding centrality weights were collated as **Table S1**  Click here for additional data file

Genes (5): DNMT3B, NOP2, NSUN3, NSUN6, TET2
Column: DataSheet_4.docx-0-m5C
Caption: in TCGA and CGGA samples (Tables S2, S3). We noted that LINC00265, CIRBP-AS1, GDNF-AS1, ZBTB20-A**S4**  Click here for additional data file

Paper: PMC8927645
